Paper: PMC3026043
Gene lists read by software from the paper's tables and supplementary files (Rummagene). Names were converted to human gene symbols, whatever the organism studied; row order is not kept.

Column: pone.0016331.s004.doc-0-Table_S1_List_of_Primers_for_Genomic_DNA_Fragment_Amplication_for_Resequencing_2
Caption: presence of the 647C allele, which encodes the ENT1-216Thr variant by resequencing of PCR-amplificons (**Table S1**)  List of Primers for Genomic DNA Fragment Amplication for Resequencing. (DOC)  Click here for additional data file
Genes (7): F8, F5, F3, F9, F7, F2, ATP5PF
